Paper: PMC6537024
Gene lists read by software from the paper's tables and supplementary files (Rummagene). Names were converted to human gene symbols, whatever the organism studied; row order is not kept.

Column: MI2019-2098972.nxml--Gene
Genes (7): GAPDH IL10 IL13 IL17A IL1B IL4 IL6
